Paper: PMC4841962 (part 3 of 3)
Source: Rummagene, which extracts columns of genes from supplementary tables. Genes are given as human symbols even where the study used another organism, and not in the table's order.

Column: 12887_2016_586_MOESM1_ESM.xlsx-Sheet1-Unnamed_10
Genes (614): AARD, ABLIM3, ABRAXAS2, ACOT4, ACSL1, ACSL6, ADAMTS3, ADAMTS5, ADARB2, ADIPOR2, AHI1, AIF1L, ALAS2, ANKRD34A, ANKRD44, ANKS1B, ANO4, AP1S2, AP3M1, ARF6, ARG1, ARHGAP26, ARHGAP42, ARHGEF12, ARHGEF33, ARID4B, ARK2C, ARL5B, ARPP19, ASB11, ASMT, ATL1, ATP8B4, ATRX, ATXN2, B3GAT1, BCAT1, BCL9, BEND3, BICD1, BICD2, BIRC5, BIRC6, BPNT2, BRAF, BRCC3, BRPF3, BTG2, C11orf87, C1orf198, C4BPA, CA2, CACNA1G, CADM2, CARMIL1, CAV2, CBLB, CCDC6, CCDC88A, CCDC89, CCNA2, CCNI, CDC42BPA, CDC42SE2, CDH8, CDK6, CDX1, CENPN, CERT1, CETN2, CHD6, CHM, CHST3, CHST8, CILK1, CLDN23, CLEC5A, CNOT7, CNTNAP5, COL1A1, COL4A1, COL8A1, COLGALT1, COMMD3-BMI1, COPS3, COQ7, CPNE8, CREB1, CREBZF, CSMD3, CTNND2, CTSO, CTSS, CTTNBP2NL, DAAM1, DBN1, DCAF1, DCAF12, DCBLD2, DCDC2, DCUN1D1, DCUN1D4, DDX6, DEK, DESI2, DHTKD1, DHX29, DIP2A, DIRAS2, DLG2, DNAJC13, DNAJC3, DNAL1, DOLPP1, DPP6, DPY19L3, DUSP5, DYNC1I2, EBF1, EBF3, EDEM1, EGLN3, EID3, EIF5A2, ELFN2, ELMO1, ELOVL5, EMILIN3, ENTPD3, EPHA5, EPHA7, EPHA8, EPS8, ERC2, ERP27, ETS2, EXD2, FAF2, FAM111A, FAM13A, FAM13B, FAM162B, FAM217B, FAM229A, FAM3C, FAM81A, FANCI, FBN2, FBXO28, FBXO41, FCHO2, FGF12, FGL2, FHL5, FLRT3, FLT1, FOXN3, FSBP, FUT9, FZD4, GABRB2, GABRB3, GADL1, GALNT13, GALNT3, GAN, GASK1B, GDF11, GFPT1, GHITM, GLCE, GNAI1, GNG3, GOLGA7, GPAM, GPD2, GPM6A, GPR132, GPR137C, GPR153, GPR161, GPR183, GPR45, GPR63, GREM1, GRIA2, GRIK2, GRIP1, GRM1, GSKIP, GTF2A1, GTPBP1, GUCY1A2, HAPLN1, HCFC1, HCN3, HECTD2, HHIP, HIC2, HIVEP1, HLF, HMOX1, HOOK1, HOXA1, HOXD1, HP1BP3, HPGD, HPSE2, HS3ST3B1, HS6ST3, HSPA14, HTR7, HTRA3, HUWE1, IKBKB, IKBKG, INHBB, INSYN2A, INSYN2B, IPO8, IQCJ, IRAG1, ITM2C, ITPR2, JADE1, JADE2, JADE3, JMY, KALRN, KCNB1, KCNH1, KCNIP3, KCNK15, KCNQ5, KCTD16, KCTD9, KDM5A, KGD4, KHDRBS1, KIAA1549, KIF13A, KIF16B, KIF21B, KIRREL3, KIT, KLF3, KLF9, KLHL29, KPNA4, L3MBTL3, LAMTOR3, LARP4B, LASP1, LGR4, LHFPL6, LHX9, LMLN, LMNB1, LMO3, LOX, LPAR4, LPCAT1, LPIN1, LRCH1, LRCH3, LRIG1, LRP1B, LRRC58, LRRC7, LY6G6F, LYPD6B, LYSMD3, LYVE1, MACC1, MAFG, MAGI2, MAN2A1, MAPK1, MARCKS, MAST4, MBNL1, MBNL2, MCF2, MCIDAS, MDGA1, MDGA2, MED17, MEF2C, MEGF9, METTL21A, MFAP3, MICAL2, MID2, MIER3, MINDY2, MITF, MLLT3, MME, MOB1B, MOCS2, MOSPD1, MRGBP, MRPL19, MRPL4, MSI2, MSL2, MST1R, MTMR12, MTMR6, MTPAP, MYBL1, MYF5, MYORG, MYSM1, MYT1L, NACC1, NAPEPLD, NAV3, NCAN, NCBP2, NFATC2, NFATC3, NMT2, NOTCH2, NPAS2, NPY1R, NR1D2, NR3C1, NRCAM, NRG3, NRXN1, NTRK2, NUMB, OBI1, ODR4, OLFM3, OLFML1, OLIG2, ONECUT2, OTP, OTUB2, OTUD7B, PAG1, PANX1, PARP12, PBX2, PCDH19, PCDH8, PCDHA9, PCGF2, PCNP, PDE7A, PDE8B, PDGFRA, PERP, PEX5L, PHC3, PHF6, PHIP, PIEZO2, PIK3C2A, PIK3R1, PIN4, PKHD1, PKN2, PKP4, PLAG1, PLCG1, PLCL2, PLD5, PLEKHF2, PLGRKT, PLPPR4, PLXDC2, PLXNC1, PNPLA8, POLA1, PPARGC1A, PPP1CB, PPP1CC, PPP1R16B, PPP2R2A, PPP2R5A, PRDM5, PRG4, PRICKLE2, PRKAR2B, PRKG1, PRLR, PRR23D1, PRR23D2, PTP4A1, PTPRA, PTPRK, PTPRM, PTPRT, PUM1, PXYLP1, RAB33B, RAB6A, RABEP1, RABGAP1L, RANBP1, RARA, RASEF, RASSF2, RASSF6, RBM47, RCBTB1, RCC1, RCOR1, RELN, RET, RFX3, RHOBTB1, RIF1, RIGI, RIMBP2, RIPOR2, RIT1, RNF13, RNF139, RNF144A, RNF38, RNF41, ROBO1, ROBO2, RPS23, RPS6KA2, RPS6KB1, RRP1B, RTN3, RTN4, RUNX2, SACS, SAMD12, SAMD9L, SAMHD1, SASH1, SATB1, SATB2, SCAF11, SCN2B, SCUBE3, SDC2, SEC61A1, SEMA4A, SEMA5A, SEMA6A, SEMA6B, SEPHS1, SERBP1, SERINC5, SERP1, SERPINI1, SERTAD2, SETBP1, SFMBT1, SFRP2, SGCZ, SH3D19, SHANK2, SHC3, SHC4, SHISA6, SHMT1, SHOC2, SHTN1, SIK2, SKAP1, SKIL, SLC12A2, SLC15A5, SLC16A7, SLC17A6, SLC18A2, SLC1A2, SLC23A2, SLC24A4, SLC25A14, SLC25A36, SLC45A3, SLC4A7, SLC5A12, SLC5A3, SLC6A1, SLC8A1, SLCO5A1, SLFN5, SLIT2, SLITRK2, SLITRK6, SMCHD1, SMPD3, SMPDL3A, SNCAIP, SNTB2, SNX18, SNX4, SOCS6, SPAG9, SPECC1L, SPOCK3, SPON1, SPRED1, SPRED2, SPSB1, SREK1IP1, SRGAP2, SSPN, SSR1, ST18, STAM2, STXBP1, STXBP4, SV2A, SYNE1, SYPL1, SYT13, TAC1, TACC1, TAF11, TBC1D8B, TCF12, TEAD1, TENM3, TEX9, THAP6, THSD7A, TIGD5, TIPE1, TMCO1, TMED8, TMEM129, TMEM132B, TMEM151A, TMEM163, TMEM242, TMEM25, TMPO, TMX1, TNC, TNFAIP1, TOB1, TOMM5, TOX3, TPCN1, TPD52, TRAF5, TRHDE, TRIM36, TRIM9, TRIO, TSLIG3B, TSPAN3, TSPAN5, TTC33, TTC39C, TTYH3, TUB, TWSG1, TXNDC5, TYROBP, UBE2D1, UBE2H, UBE2Q2, UBN2, UBQLN2, UBR3, UEVLD, USP32, USP34, USP45, VAMP7, VASH2, VAT1, VMA21, VOPP1, VPS13C, VPS9D1, WASF3, WASL, WDR47, WDR48, WIPF2, WNT2B, XPO5, YEATS4, YWHAB, YY1, ZBTB1, ZBTB11, ZBTB34, ZC4H2, ZDHHC15, ZDHHC23, ZEB2, ZFX, ZFYVE26, ZMAT4, ZMIZ1, ZMIZ2, ZNF212, ZNF22, ZNF236, ZNF333, ZNF37A, ZNF443, ZNF654, ZNF69, ZNF716, ZNF831, ZSCAN23, ZWILCH

Column: 12887_2016_586_MOESM1_ESM.xlsx-Sheet1-Unnamed_11
Genes (460): ABCA13, ABCG4, ABHD5, ACER3, ACSL4, ADAM11, ADRA2B, AGO1, AIF1L, AK3, ALG9, ALS2, AMBRA1, ANGPTL5, ANKEF1, ANKFY1, ANKRD12, ANKRD36, ANKRD36B, ANKRD36C, APOA2, APOL5, ARF4, ARHGEF33, ARID4A, ARIH1, ARMC1, ARSB, ASXL1, ATF7, ATG4A, ATP2B2, ATP2B4, ATP2C1, B3GLCT, BACE1, BCAP29, BCAT1, BICDL2, BICRA, BLOC1S4, BMF, BMP8B, BOC, C1orf21, C1orf226, C2orf66, C5orf22, CACNB4, CACNG7, CALM3, CALN1, CALU, CAMKK2, CAPZA1, CARNS1, CBL, CCDC12, CCDC43, CCDC66, CCL16, CCNI2, CCNT2, CCSER2, CCT4, CDK1, CDON, CEP41, CGGBP1, CHAMP1, CHP1, CHST3, CHSY3, CKAP4, CLASP2, CLEC4M, CLIC5, CLIP3, CNN3, CNNM4, CNOT6, CNOT8, CNPPD1, CNTN2, COL2A1, COLEC12, COMMD7, CPTP, CRACD, CRLS1, CRTAP, CRY2, CRYAA, CSMD3, CTDSPL, CTRL, CTSB, CTSK, CYTH3, DACH1, DCAF12L2, DCK, DCSTAMP, DDIT4, DIRAS1, DLGAP1, DNAH14, DNAJC5, DPP8, DPYSL2, DSEL, DTYMK, EDAR, EFHD1, EGFR, EGLN3, EIF2S3, EIF4E, EIF5A2, ELFN2, ELOVL7, ENO2, EPHA3, ERCC6, ERI2, ESRRG, EVI2A, EVI2B, EXOSC2, F13B, FAM131B, FAM168A, FAM168B, FAM53C, FAXC, FBXL14, FBXL7, FBXO28, FCGR3A, FCHO2, FGD6, FKTN, FLRT2, FMC1-LUC7L2, FNDC4, FOXD4, FOXD4L1, FOXD4L3, FOXD4L6, FOXN3, FPGT, G3BP2, GABRA1, GABRA2, GABRA6, GAL3ST3, GALNT17, GALNT3, GATA5, GATAD2B, GCSAM, GFER, GGT7, GJC1, GLI3, GPRC5C, GRHL3, GRIN2A, GSTT1, GTF2A1, HAUS5, HCN1, HDLBP, HELLS, HELZ, HERPUD2, HHIP, HLA-DOB, HMGB3, HMGN4, HNRNPUL2, HOXB5, HS3ST5, HS6ST3, HSD17B13, HTT, HYCC2, ICA1L, ICE2, IDE, IDS, IFT56, IGLON5, IGSF8, IMPG1, INF2, IPO11, IRS1, IRS2, ITCH, ITPKC, JADE1, JADE3, KBTBD2, KCNA6, KCNB1, KCTD2, KDM3B, KDM4A, KIF13A, KIF16B, KIF5B, KLF4, KMT5A, KRTAP5-4, KRTAP7-1, KSR1, LEMD3, LILRA6, LIMD1, LPP, LRIT3, LRRC1, LRRC59, LRRC8E, LRTM2, LTN1, LUC7L2, LVRN, LYPD3, MAFG, MAP3K9, MAPK4, MAPK8, MAPKAP1, MEGF9, MERTK, MESD, MIER2, MIF4GD, MIS12, MKNK1, MLLT11, MOB1B, MROH1, MSH3, MTOR, NCAPG2, NDC1, NDFIP2, NDST3, NF2, NFATC2, NOS1, NOTCH3, NQO1, NR1H2, NR4A3, NREP, NTRK2, NUCKS1, NXT2, OGT, OSBPL11, OSBPL5, OTOR, OXR1, PAK2, PAN2, PARP1, PATL1, PAX6, PBX3, PCDHB15, PDE4D, PHACTR1, PHACTR4, PHF21A, PHYHIPL, PIK3CD, PLAG1, PLEC, PLP2, PMEL, POLE4, POLI, POLR2M, POU6F1, PPFIA3, PPIF, PPP4R1, PRDM6, PRIMA1, PRKCB, PRKD3, PRPF39, PRR27, PSEN1, PSME3, PTK2, QTRT2, RAB11FIP4, RAB11FIP5, RAF1, RALGAPA2, RB1, RBFOX1, RBMS1, RBMS3, REG3G, RELA, RELB, RFX2, RFX7, RGS21, RGS7BP, RGS8, RHBDD1, RIMKLA, RIMKLB, RNF114, RNF141, RNF144A, RNF2, RPS6KB1, RRAS2, RSBN1, RSPRY1, RUNDC3B, RUNX1T1, RYK, S1PR5, SAMD1, SATB1, SCAMP5, SCN4B, SDE2, SDHC, SEC24A, SECISBP2L, SELENOW, SEPTIN8, SERP1, SETD7, SGIP1, SGO1, SGPP2, SH3GLB1, SHANK2, SHE, SHOC1, SKP1, SLC16A7, SLC25A15, SLC25A34, SLC2A1, SLC38A2, SLC38A4, SLC44A2, SLC46A2, SLC4A7, SLC5A3, SLC67A2, SLC6A9, SLC71A2, SLIT1, SMARCD1, SMUG1, SNAP29, SNCA, SOCS7, SOX6, SP1, SPATA2, SPTSSB, SPTY2D1, SRF, SRGAP2, ST6GALNAC5, ST8SIA5, STAU2, STEAP2, STK35, STPG2, STRN, STRN3, STX17, STX6, SYT6, TAB2, TADA1, TADA2B, TBC1D12, TCF12, TFF3, TFRC, TGFB2, THEM4, THSD7A, TLR4, TMED9, TMEM254, TMEM43, TMEM69, TMEM97, TPCN1, TPGS2, TPP1, TRAF5, TREM1, TRIM25, TRIM33, TRIR, TRMT13, TRPC5, TSPAN2, TSPYL1, TSPYL6, TTC6, U2SURP, UBLCP1, UBQLN4, UBR5, UBXN2B, UHRF1, VDAC1, VEGFD, VPS26A, VPS37A, VXN, WAPL, WASF3, WDR47, WDTC1, WIPF2, WNT5B, XPO7, YES1, YWHAB, ZBTB1, ZBTB22, ZBTB38, ZBTB8B, ZC3H4, ZDHHC9, ZFX, ZMAT3, ZNF16, ZNF212, ZNF275, ZNF365, ZNF395, ZNF425, ZNF512, ZNF549, ZNF578, ZNF69, ZNF699, ZNF76, ZSWIM3

Column: 12887_2016_586_MOESM1_ESM.xlsx-Sheet1-Unnamed_12
Genes (514): ACOX1, ACTC1, ADAM19, ADAMTSL1, ADAMTSL3, ADCY3, ADRB1, AFF3, AIDA, ANK3, ANKIB1, ANKRD12, ANKRD44, ANP32E, AP1AR, APPL1, ARHGAP24, ARHGAP29, ARID1B, ARMC1, ARRDC3, ARRDC4, ASB5, ASB7, ATP2B4, ATP6V1B2, ATP7A, ATP8B1, ATRX, ATXN3, AXDND1, B3GALT2, BAK1, BAZ2B, BCAT2, BCL11A, BCL11B, BCL2L11, BMPR2, BRAF, BRWD1, BSDC1, BSN, BTG1, BTG2, C11orf24, C21orf91, C2orf69, C2orf76, C5orf24, C5orf63, C8orf44-SGK3, CACNA1I, CACNA2D1, CADM2, CAMK2A, CAND1, CBFA2T3, CBLN4, CCNC, CCNE2, CCNJL, CCR9, CCSER2, CD1D, CD2AP, CD69, CDCA7L, CDH1, CDK16, CDKL5, CDKN1C, CEP41, CETN1, CFAP263, CHCHD1, CHKA, CHRM2, CHRM5, CHST1, CHST7, CIC, CLDN11, CLEC3A, CNEP1R1, CNIH1, CNNM4, CNTN4, COG3, COL11A1, COL19A1, COL1A2, COL27A1, CPEB2, CPEB3, CPEB4, CRACD, CREB3L2, CSMD3, CTSC, CUX1, CXCL5, CXXC5, DAB2IP, DCAF6, DDX3X, DENND1B, DENND4B, DKK3, DLGAP2, DMXL1, DNAJB12, DNAJB9, DNAJC3, DOCK5, DSC2, DSCAML1, DUS2, DUSP1, DUSP5, DYNLT3, DYRK2, EDEM1, EFR3A, EFR3B, ELOVL4, EOMES, EPG5, ERGIC2, EXOC5, FAM114A2, FAM133B, FAM135A, FAM24A, FAR1, FASLG, FBN1, FBXW7, FHL2, FMN2, FMR1, FNDC3B, FNIP1, FNIP2, FOXN2, FRY, FST, FXR1, FZD1, G3BP2, GALNT7, GATA2, GATA6, GDF11, GEMIN2, GFPT2, GID4, GLYR1, GNAQ, GOLGA1, GOLGA3, GOLGA4, GOLGA8A, GOLGA8B, GOLGA8J, GOLGA8M, GOLGA8O, GOLGA8R, GPBP1L1, GPC6, GPD2, GPM6A, GPR137C, GPR18, GRAMD1B, GRAMD2B, GREB1L, GRHL1, GRIA1, GRIA3, GTF2A1, HAND2, HAPSTR1, HBS1L, HCN2, HERC2, HERPUD2, HIPK1, HIPK3, HIVEP1, HNF1B, HOXB8, HS3ST5, IBSP, IBTK, IDH1, IFIT2, IKZF2, IL36B, INSIG1, IPO5, IQGAP2, ITGA5, ITGA6, ITGAV, ITM2B, ITPR1, JMY, JOSD1, KAT2B, KBTBD8, KCNA1, KCNK1, KIF5B, KLF4, KLF6, KLHDC1, KLHL14, KLHL15, KLHL18, KLHL29, LATS2, LBX1, LHFPL2, LIN54, LMO2, LRRC38, LRRC8B, LRRC8D, LRRFIP2, LURAP1L, LUZP1, LYST, MAGEC2, MAN1A1, MAN2A1, MAP1B, MAP2K4, MAP7D3, MAPK8, MAST4, MBLAC2, MCOLN2, MCU, MED19, MEF2D, MFF, MFHAS1, MIA3, MIER3, MMAA, MMD, MMP1, MOAP1, MORC3, MPP1, MPP7, MS4A2, MSR1, MT-CO2, MTF1, MTFMT, MTMR9, MYCBP2, MYH9, MYLIP, MYO1B, MYO5A, N4BP2, NCKAP5, NECAP1, NECTIN1, NEDD4L, NEFH, NEFL, NEFM, NFATC2IP, NFIX, NKX2-3, NLK, NOVA1, NOX4, NPNT, NPTX1, NR4A3, NRF1, NSD3, NSF, NSG1, NSMAF, NSMF, NUFIP2, NUP43, OSBPL8, OTUD3, OTUD4, OTUD6B, P2RY13, P3H3, PAPOLA, PAPSS2, PARD3B, PAX3, PAX9, PBLD, PCDH11X, PCDH11Y, PCDH7, PCGF3, PCMTD1, PCOLCE2, PCYT1B, PDE1A, PDS5B, PDZD2, PEAK1, PER2, PEX5L, PGAM1, PGBD2, PHLPP2, PHTF2, PIK3AP1, PIK3CB, PIK3R3, PIKFYVE, PITPNA, PITPNC1, PITPNM2, PKDCC, PLEKHA1, PLEKHA6, PLEKHB2, PLEKHG3, PLGLB1, PLGLB2, PNISR, PPCS, PPM1D, PPP1R12A, PPP1R12C, PPP1R37, PRKAR1B, PRKCE, PSG9, PTAR1, PTEN, PTGER4, PTPRD, PTPRG, PTPRJ, PTPRK, PTPRO, PURG, QSER1, RAB14, RAB23, RAB3C, RAB8B, RABGAP1L, RAD21, RAP1B, RASSF3, RBM47, RBPMS2, REST, REV3L, RFX1, RGL1, RGS7BP, RHPN2, RIC1, RIMS2, RNF141, RNF2, RNF38, RNF4, RNF44, ROBO1, ROBO2, RPS6KA4, RRN3, RSBN1, S1PR1, SCAF11, SCN8A, SCUBE3, SDC2, SEC24A, SEC31B, SELENOT, SERF2, SERTAD3, SESN3, SETD5, SFMBT2, SGPP1, SIM2, SLC12A5, SLC17A6, SLC1A7, SLC24A3, SLC25A16, SLC25A32, SLC25A36, SLC32A1, SLC38A2, SLC39A12, SLC39A8, SLC4A8, SLC52A1, SLC6A17, SLC9A7, SLITRK5, SLX4, SMAD6, SMAD7, SMU1, SNAPC1, SNN, SNX1, SNX13, SOCS5, SOCS6, SOSTDC1, SOX11, SOX4, SPRR2B, SPRR2E, SPRYD4, SRPRA, SRSF3, ST6GAL2, STAM, STARD13, STRN3, STX17, SUN1, SYN2, SYNDIG1, SYNJ1, SYPL1, TACC2, TAFA1, TAGAP, TBC1D8, TBL1XR1, TECPR2, TEF, TENT4A, TENT4B, TET2, TEX2, TFAP2E, TFDP2, TGIF1, TMED8, TMEM184B, TMEM185B, TMEM229A, TMF1, TMOD2, TMPRSS11B, TMSB4Y, TNPO1, TOB1, TOB2, TPPP, TRAF3, TRAK2, TRHDE, TRIM36, TRIM49, TRIO, TRIP13, TSC1, TSTD2, TTC9, TULP4, TWF1, UBASH3B, UBE2W, UBE2Z, UBXN4, UCHL5, UGP2, USP28, USP36, USP44, USP45, USP9Y, VMA21, VPS4B, VPS54, WASL, WWP2, XPNPEP3, XRN1, YIPF4, ZC2HC1A, ZDHHC5, ZEB2, ZFAND1, ZFC3H1, ZFHX4, ZFYVE21, ZNF17, ZNF23, ZNF287, ZNF469, ZNF595, ZNF711, ZNF716, ZNF721

Column: 12887_2016_586_MOESM1_ESM.xlsx-Sheet1-Unnamed_13
Genes (503): ABHD2, ABL1, ACER2, ACSS1, ACVR2B, ADAM17, ADCY9, ADCYAP1, ADCYAP1R1, ADGRE2, ADRA2B, AFAP1L2, AFF1, AGL, AGO2, AHDC1, AK4, AKAP5, AMPD3, ANAPC1, ANGEL1, ANKHD1-EIF4EBP3, AP1G1, AP2A2, AP4M1, APCDD1, APLNR, ARHGAP17, ARHGEF33, ARHGEF6, ARID2, ARIH1, ASB1, ASCC3, ASIC1, ATCAY, ATF2, ATF7IP, ATF7IP2, ATG4B, ATP1B1, ATXN7L3, ATXN7L3B, B3GALNT1, BACE1, BAHD1, BCL2, BCL9, BICD2, BLTP3A, BMPR1B, BRAF, BRD3, BRD9, BRWD3, BSN, BTG1, BTRC, C1GALT1, C21orf91, C2CD4C, C4orf46, CABLES1, CACNA1B, CACUL1, CAMK1D, CAMKK2, CAND1, CBL, CCDC179, CCDC34, CCNJ, CCNT2, CDC42EP3, CDC5L, CDCA7, CDK19, CDK6, CEACAM6, CEMIP, CEP85, CFAP210, CHD2, CHIC2, CHRM3, CHRM5, CHST6, CLIC5, CLN8, CMTM4, CNGA2, CRAMP1, CRB2, CRY1, CSKMT, CTNNA3, CTSD, CXCL11, CYFIP2, DAZAP2, DCLK1, DCUN1D1, DDC, DDX39B, DDX4, DDX52, DENND11, DENND5B, DENND6A, DGKD, DGKG, DGKI, DHX36, DHX9, DIAPH2, DKK1, DKK2, DMTF1, DNAJA4, DNAJC24, DNAJC3, DNER, DNM1, DRP2, DSC1, DTWD2, DTX4, EDDM3A, EHD3, EIF4EBP3, EIF5, EIF5A2, ENTREP2, EPHA4, EPHA8, EPM2AIP1, ERICH3, ERLIN2, ETNK1, EVI5, EXTL3, EZH1, FADS1, FAIM, FAM168A, FAM199X, FAM222B, FAM228A, FAM91A1, FANCF, FARP1, FAXC, FBXL2, FBXO33, FBXO4, FBXO48, FDXACB1, FGF9, FMO2, FOXK2, FOXO3, FOXQ1, FSTL1, G2E3, G6PC2, GABRB2, GCFC2, GID8, GIT1, GLG1, GMFB, GNB4, GOLGA1, GOLT1B, GOPC, GPD1L, GPR12, GPR158, GPR83, GRAMD2A, GREM2, GRHL2, GTPBP3, GXYLT1, H2AJ, HAPLN4, HAUS3, HBP1, HECA, HIF1AN, HLA-DOB, HLF, HOXB5, HOXD1, HPCAL1, HR, HS6ST2, HSDL2, HSF2, HTR1F, HTR4, HTR5A, IFRD2, IFT57, IKBKB, IL6, IPO8, IQCJ, IQCJ-SCHIP1, IQGAP3, IREB2, IRGQ, ITFG2, ITIH5, ITK, JAG1, JAG2, KANSL2, KATNAL1, KCMF1, KCNB1, KCNE4, KCNMA1, KCTD11, KCTD6, KHDRBS2, KIAA1549L, KIF5A, KLF4, KPNA1, KRAS, KRTAP4-3, KRTAP7-1, L2HGDH, LCOR, LCP1, LDAF1, LGALSL, LHFPL2, LMBR1, LRP4, LYPLA1, MAFG, MAFK, MAN2A1, MAP1LC3A, MAP2K6, MAP3K9, MAPK1, MARCKS, MARK3, MAX, MBTPS2, MDM4, MED13, METAP2, METTL14, METTL8, MICALL2, MIGA1, MKRN1, MMP24, MOGAT1, MORC2, MRPL15, MS4A14, MSI2, MTMR3, MTMR4, MVB12B, MYADM, MYCT1, MYLK4, MYRIP, NAP1L5, NBEAL1, NCAN, NCBP3, NDST1, NEURL1B, NFYA, NHLRC2, NKX3-1, NMNAT2, NOVA1, NR2F2, NR4A3, NRG3, NRIP1, NRP2, NSD3, NSF, NSUN6, NT5DC4, NUDT4, NUP153, NUP188, OLIG3, OPHN1, OR11H2, OR1J2, OSTF1, OTUD7B, OTX2, P2RY2, PAFAH1B2, PAK2, PALS1, PAQR9, PCDH8, PCSK5, PDE6B, PDPK1, PEAK1, PELI1, PELI2, PHF13, PIP4K2B, PITPNM3, PLEKHG3, PLPP3, POFUT1, POU2AF1, POU2F1, PPM1A, PPP2R5C, PRDM1, PRKAR2A, PROSER1, PRR5L, PTBP3, PTCH1, PTEN, PTGDR, PTPN1, PTPN21, PYGB, RAB1A, RAB27B, RAB2A, RAB36, RAB8B, RABGEF1, RAP2A, RASGEF1B, RASSF6, RBFOX2, RBM33, REEP3, RELCH, RETREG1, RFC5, RFX7, RHOA, RHOBTB3, RICTOR, RNF13, RNF144A, RNF182, RNF217, RNMT, ROBO2, RPS6KA2, RPS6KA3, RRAGC, RRAS2, RTL3, SAMD15, SAR1A, SARAF, SBDS, SCAMP1, SCHIP1, SCN1A, SCN9A, SDC4, SEC31B, SEPSECS, SESTD1, SGIP1, SHISAL1, SIRPA, SIRT1, SKIL, SLAIN2, SLC12A6, SLC1A4, SLC22A3, SLC24A1, SLC35F1, SLC38A9, SLC4A4, SLC4A8, SLC5A3, SLC6A13, SLC6A9, SLC7A1, SLCO4A1, SLTM, SMARCA2, SMARCC1, SMCR8, SMIM13, SMIM14, SNAP25, SNRNP27, SNX13, SNX25, SOBP, SOX12, SOX2, SP4, SPICE1, SPIRE1, SPPL3, SPRED2, SRGAP3, SRP72, SRSF1, SSR3, STAG2, STK17B, STOM, STX3, STX7, SURF4, SUZ12, SYN1, SYNC, SYNJ2, TAB2, TACC1, TBX18, TCEA1, TCIRG1, TEF, TENM1, TENT4A, TLDC2, TLL2, TMEM11, TMEM135, TMEM185B, TMEM245, TMEM254, TMTC1, TNKS, TOP3A, TRAF2, TRIAP1, TRIM33, TRIM39, TSLIG3B, TSPAN7, TSTD2, TTC1, TTYH3, UBE2G2, UBFD1, UBXN1, UGGT1, UNC5C, UNKL, UROS, USP14, USP22, USP31, USP34, USP49, UTP23, VAMP2, VGLL2, VKORC1L1, VSX2, WBP1L, WDFY1, WDFY3, WDR35, WDR5, WDR54, WIPF1, WNT5A, WNT9B, XRCC5, YBX2, YWHAG, YWHAZ, ZBTB35, ZBTB38, ZC3H6, ZDHHC21, ZFP14, ZFPM2, ZKSCAN8, ZNF24, ZNF331, ZNF516, ZNF74, ZNF772, ZNF777, ZNF816, ZRANB3, ZYG11B
